Paper: PMC6667447
Source: Rummagene, which extracts columns of genes from supplementary tables. Genes are given as human symbols even where the study used another organism, and not in the table's order.

Column: 41467_2019_11284_MOESM6_ESM.xlsx-Sheet1-Gene
Caption: gene list, a significant enrichment compared with random sampling (odds ratio 2.9, p = **3**)  Genes found by loss‐of‐function screening affecting cell growth
Genes (16): ACTB, COPB1, DDX17, GAR1, HDAC4, KLF5, MAPK1, MED1, NUP93, OGDH, OXA1L, RBM39, SBNO1, SIN3A, SLC30A9, TFDP1

Column: 41467_2019_Article_11284.nxml--Gene
Caption: Summing across all 20 tumor types, at FDR 0.**1**  Novel significant drivers found in at least two tissue typesC3orf70COL11A1CUL3LZTR1MAPK1MGASOS1ZBTB7BZFP36L1ZNF750
Genes (10): C3orf70, COL11A1, CUL3, LZTR1, MAPK1, MGA, SOS1, ZBTB7B, ZFP36L1, ZNF750

Column: 41467_2019_11284_MOESM5_ESM.xlsx-Sheet1-Gene_name
Caption: survey for each novel gene identified in these tumor types. Among a total of **2**  Gene function for novel significant genes from breast, lung and prostate cancers
Genes (23): ADAMTS12, ADGRL4, CNTNAP1, COL11A1, CSMD3, CUL3, DNASE1L3, DPPA4, DZIP1L, ETV3, HSD3B2, LCE1F, MED23, MGA, MUC17, PCDHB7, PTPRU, RGS7, SETDB1, SNRPD3, SOS1, WSCD2, ZFP36L1
